Paper: PMC3296836
Gene lists read by software from the paper's tables and supplementary files (Rummagene). Names were converted to human gene symbols, whatever the organism studied; row order is not kept.

Column: v1.xml-Table_1-A_Human_LCL_mRNA_expression_correlations
Genes (5): COMT MAT2A MAT2B SHMT1 SHMT2
